Gene lists read by software from the paper's tables and supplementary files (Rummagene). Names were converted to human gene symbols, whatever the organism studied; row order is not kept.

Genes (40): ADRB2, BMP2, BMP4, CCND1, CDK4, CDKN1A, CFD, CREB1, DDIT3, DIO2, E2F1, FASN, FGF2, FOXC2, FOXO1, GATA3, HES1, INSR, IRS1, IRS2, JUN, KLF15, KLF2, KLF3, KLF4, LMNA, NCOA2, NCOR2, NR1H3, NRF1, PPARA, PPARGC1A, PPARGC1B, RXRA, SFRP1, SIRT2, TCF7L2, TSC22D3, WNT3A, WNT5B
Column: 41598_2017_852_MOESM3_ESM.xls-1_Adipogenesis-Symbol
Caption: air (Fig. 5). The data for the 131 genesets is provided in Supplementary Table **S10**  Supplementary Tables S10

Genes (29): ADRB2, ALOX5, BCL6, CCL17, CCL22, CCL26, CCL5, CHI3L1, GATA3, ICOS, IFNGR2, IL13, IL13RA2, IL33, IL33R, IL4R, IL5RA, KIT, KITLG, LTB4R, MAF, MMP9, MS4A2, POSTN, RORC, SATB1, TNFRSF4, TNFSF4, TSLP
Column: 41598_2017_852_MOESM3_ESM.xls-2_Allergy_and_Asthma-Symbol
Caption: air (Fig. 5). The data for the 131 genesets is provided in Supplementary Table **S10**  Supplementary Tables S10

Genes (37): ABCA1, ADAM9, APBA1, APBB1, APH1A, APOE, APP, BACE1, BACE2, BDNF, CASP3, CASP4, CDKL1, CLU, CTSB, CTSL, EP300, GNB2, GNB5, GNG5, GSK3B, IDE, IL1A, INSR, LRP1, LRP6, LRP8, PKP4, PLAT, PRKCA, PRKCD, PRKCE, PRKCZ, PSEN1, SNCB, UBQLN1, UQCRC2
Column: 41598_2017_852_MOESM3_ESM.xls-3_Alzheimers_Disease-Symbol
Caption: air (Fig. 5). The data for the 131 genesets is provided in Supplementary Table **S10**  Supplementary Tables S10

Genes (50): ACADM, ACAT1, AHCY, ALDH18A1, ALDH9A1, AMD1, AOX1, APIP, ASL, AUH, CAT, CBS, CKB, CTH, CYP1B1, DDC, DLD, DNMT1, ENOPH1, GAMT, GFPT1, GLUD1, GOT2, HMGCL, HMGCS1, IDO1, IVD, KMO, KYNU, LARS1, LDHA, MAOB, MAT1A, MTAP, MTR, NIT2, NOS2, OAT, ODC1, OGDHL, P4HA1, PDHB, PPAT, PRODH, PYCR1, SAT1, SDS, SRM, TDO2, WARS1
Column: 41598_2017_852_MOESM3_ESM.xls-4_Amino_Acid_Metabolism_I-Symbol
Caption: air (Fig. 5). The data for the 131 genesets is provided in Supplementary Table **S10**  Supplementary Tables S10

Genes (46): AASDHPPT, AASS, ABAT, ACADM, ACAT2, ADH5, ADSL, ADSS2, ALAS1, ALDH2, ALDH3B1, ALDH5A1, AMT, ASH1L, ASNS, BBOX1, BUD23, CHDH, DDC, DLD, ECHS1, FAH, GCAT, GNMT, GOT1, HADH, HADHB, HGD, HIBADH, HIBCH, HNMT, HSD17B10, IARS1, MCEE, MIF, MMUT, PCCA, PHGDH, PIPOX, PNMT, PRDX6, PSAT1, PSPH, SDS, SRR, VARS2
Column: 41598_2017_852_MOESM3_ESM.xls-5_Amino_Acid_Metabolism_II-Symbol
Caption: air (Fig. 5). The data for the 131 genesets is provided in Supplementary Table **S10**  Supplementary Tables S10

Genes (37): AKT1, ANGPT1, ANPEP, CDH5, COL18A1, CXCL3, CXCL6, EFNA1, EGF, EPHB4, FGF2, FGFR3, FLT1, HIF1A, ID3, IL1B, ITGAV, JAG1, KDR, LAMA5, MDK, MMP2, MMP9, NRP1, PDGFA, PGF, PLXDC1, PTGS1, SERPINF1, SPHK1, TGFA, TGFB2, TIMP1, TIMP3, VEGFA, VEGFC, VEGFD
Column: 41598_2017_852_MOESM3_ESM.xls-6_Angiogenesis-Symbol
Caption: air (Fig. 5). The data for the 131 genesets is provided in Supplementary Table **S10**  Supplementary Tables S10

Genes (36): AGGF1, AMOT, ANG, ANGPT1, BMP2, BTG1, CCL15, CD55, CD59, COL18A1, CXCL13, CXCL14, CXCL3, CXCL6, EDIL3, FGF13, FGF2, FGFBP1, FN1, FST, KITLG, MDK, PDGFD, PGF, PTN, RNH1, RUNX1, SERPINE1, SERPINF1, SPINK5, TGFA, TIMP1, TIMP3, TNNI2, VEGFA, VEGFD
Column: 41598_2017_852_MOESM3_ESM.xls-7_Angiogenic_Growth_Factors_and-Symbol
Caption: air (Fig. 5). The data for the 131 genesets is provided in Supplementary Table **S10**  Supplementary Tables S10

Genes (41): AKT1, BIRC3, BPI, CAMP, CARD9, CASP1, CASP8, CCL5, CD14, CHUK, CYBB, FADD, HSP90AA1, IKBKB, IL1B, IRAK1, IRAK3, IRF5, IRF7, JUN, LCN2, LTF, LY96, LYZ, MAP2K4, MAPK1, MAPK3, MAPK8, MYD88, NFKB1, NFKBIA, NLRP1, NOD2, SLC11A1, SLPI, TLR2, TLR4, TLR6, TNFRSF1A, TRAF6, XIAP
Column: 41598_2017_852_MOESM3_ESM.xls-8_Antibacterial_Response-Symbol
Caption: air (Fig. 5). The data for the 131 genesets is provided in Supplementary Table **S10**  Supplementary Tables S10

Genes (34): BCL10, C3, CARD9, CASP1, CASP8, CCL20, CCL5, CD14, CD36, F3, IKBKB, IL1A, IL1B, IL1R1, IL23A, IRAK1, IRAK4, JUN, LYN, MALT1, MAP2K4, MAPK8, MYD88, NFKB1, NFKBIA, PTGS2, PTPN6, SCARF1, SOCS3, ST3GAL5, STAT1, TLR2, TLR4, TRAF6
Column: 41598_2017_852_MOESM3_ESM.xls-9_Antifungal_Response-Symbol
Caption: air (Fig. 5). The data for the 131 genesets is provided in Supplementary Table **S10**  Supplementary Tables S10

Genes (42): APOBEC3G, ATG5, CARD8, CASP1, CASP10, CASP8, CCL5, CHUK, CTSB, CTSS, DHX58, FADD, HSP90AA1, IFNAR1, IKBKB, IL15, IL1B, IRAK1, IRF3, IRF5, IRF7, ISG15, JUN, MAP3K1, MAPK1, MAPK3, MAPK8, MAVS, MX1, MYD88, NFKB1, NFKBIA, NOD2, PIN1, POP1, RIGI, SPP1, STAT1, TBK1, TLR3, TRAF3, TRAF6
Column: 41598_2017_852_MOESM3_ESM.xls-10_Antiviral_Response-Symbol
Caption: air (Fig. 5). The data for the 131 genesets is provided in Supplementary Table **S10**  Supplementary Tables S10

Genes (46): ABL1, AKT1, APAF1, BAG4, BAK1, BAX, BCL10, BCL2, BCL2L1, BCL2L11, BID, BIRC3, BNIP1, BNIP2, BNIP3, BNIP3L, BRAF, CARD8, CASP1, CASP10, CASP3, CASP4, CASP6, CASP8, CASP9, CFLAR, CIDEB, CRADD, DAPK1, DFFA, FADD, FAS, HRK, IGF1R, MCL1, NOL3, TNFRSF10A, TNFRSF11B, TNFRSF1A, TNFRSF21, TNFRSF25, TNFSF10, TP73, TRAF3, TRAF4, XIAP
Column: 41598_2017_852_MOESM3_ESM.xls-11_Apoptosis_I-Symbol
Caption: air (Fig. 5). The data for the 131 genesets is provided in Supplementary Table **S10**  Supplementary Tables S10

Genes (197): AATF, ABL1, ACVR1B, AIFM2, AKT1, ALOX15B, ANXA1, ANXA4, APAF1, API5, APOE, ATF5, AVEN, AZU1, BABAM2, BAG4, BAK1, BAX, BCL10, BCL2, BCL2L1, BCL2L11, BCL2L13, BCL3, BCL6, BDNF, BID, BIRC3, BIRC5, BNIP1, BNIP2, BNIP3, BNIP3L, BRAF, BRCA1, CARD11, CARD14, CARD8, CARD9, CASP1, CASP10, CASP3, CASP4, CASP6, CASP8, CASP9, CBX4, CD38, CDKN1A, CEBPG, CFDP1, CFL1, CFLAR, CIDEB, COP1, CRADD, CRIPTO, CRYAB, CUL1, CUL2, CUL3, CUL4A, CUL5, CYCS, DAD1, DAP3, DAPK1, DAPK2, DAXX, DBP, DDAH2, DDIT3, DDX20, DHCR24, DIABLO, EDA, EEF1A2, EI24, EIF2AK3, ERC1, ERN2, F2R, FADD, FAIM, FAIM2, FAS, FEM1B, FOXO1, FOXO3, GDNF, GLO1, GSTP1, HDAC3, HIP1, HIPK2, HIPK3, HMGB1, HRK, HSP90B1, HSPA9, HSPE1, HTATIP2, IER3, IFI16, IFI6, IFT57, IGF1R, IKBKG, IL19, IL1A, LCK, MAL, MALT1, MAPK1, MAPK8, MBD4, MCL1, MRTFA, MTCH1, MX1, NDUFS3, NFKB1, NFKB2, NGFR, NLRP1, NME5, NOD2, NOL3, NOTCH2, NOX5, NPM1, NTF3, NUDT2, NUPR1, OPA1, PAK5, PAX7, PDCD5, PDCD6, PIM2, PLAGL2, PLEKHF1, PMAIP1, POGK, POLB, PPP1R13B, PPP2CA, PPP2R1B, PRKAA1, PRKCA, PRKCE, PRKCZ, PRKRA, PRLR, PSEN1, RIPK3, RNF7, RPS3A, RTN4, SAP30BP, SEMA4D, SERPINB2, SFN, SFRP1, SH3GLB1, SIVA1, SOCS3, SON, SPHK1, SPP1, STAMBP, STAT1, STK17B, TAX1BP1, TBK1, TIA1, TIMP3, TLR2, TNFAIP3, TNFAIP8, TNFRSF10A, TNFRSF10D, TNFRSF19, TNFRSF1A, TNFRSF21, TNFRSF25, TNFSF10, TP73, TPT1, TRAF3, TRAF5, TRAF6, TRIAP1, TSC22D3, VCP, VHL, YWHAZ
Column: 41598_2017_852_MOESM3_ESM.xls-12_Apoptosis_II-Symbol
Caption: air (Fig. 5). The data for the 131 genesets is provided in Supplementary Table **S10**  Supplementary Tables S10

Genes (43): ABCA1, ACE, APOB, APOE, BAX, BCL2, BCL2L1, BID, BIRC3, CCL5, CCN2, CD44, CDH5, CFLAR, COL3A1, EGR1, ELN, FAS, FGF2, FN1, HBEGF, IL1A, IL1R1, IL1R2, KDR, KLF2, LAMA1, LIF, MMP3, NFKB1, NR1H3, PDGFA, PPARA, PTGS1, RXRA, SERPINB2, SERPINE1, SOD1, SPP1, TGFB2, TNC, TNFAIP3, VEGFA
Column: 41598_2017_852_MOESM3_ESM.xls-13_Atherosclerosis-Symbol
Caption: air (Fig. 5). The data for the 131 genesets is provided in Supplementary Table **S10**  Supplementary Tables S10

Genes (47): AKT1, AMBRA1, APP, ARSA, ATG12, ATG16L1, ATG16L2, ATG3, ATG4A, ATG4C, ATG5, ATG9B, BAK1, BAX, BCL2, BCL2L1, BID, BNIP3, CASP3, CASP8, CTSB, CTSS, DAPK1, EIF2AK3, FADD, FAS, GAA, GABARAPL1, GABARAPL2, HSP90AA1, HSPA8, HTT, MAP1LC3A, MAP1LC3B, MAPK8, NFKB1, PIK3C3, PIK3R4, PRKAA1, RAB24, SQSTM1, TGM2, TNFSF10, TP73, ULK1, ULK2, UVRAG
Column: 41598_2017_852_MOESM3_ESM.xls-14_Autophagy-Symbol
Caption: air (Fig. 5). The data for the 131 genesets is provided in Supplementary Table **S10**  Supplementary Tables S10

Genes (43): AKT1, BCL2, BRCA1, BRCA2, CCND1, CCND2, CCNE1, CDH1, CDH13, CDK2, CDKN1A, CDKN1C, CTNNB1, EGF, EGFR, ERBB2, FOXA1, GATA3, GSTP1, IGF1R, JUN, KRT18, KRT8, MAPK1, MAPK3, MAPK8, MGMT, MKI67, MLH1, MMP2, MMP9, NME1, NOTCH1, PRDM2, PTGS2, SERPINE1, SFN, SFRP1, SLC39A6, TFF3, TP73, VEGFA, XBP1
Column: 41598_2017_852_MOESM3_ESM.xls-15_Breast_Cancer-Symbol
Caption: air (Fig. 5). The data for the 131 genesets is provided in Supplementary Table **S10**  Supplementary Tables S10

Genes (47): ADRB1, AHR, AMD1, AREG, ATF3, BCL2, BDNF, BRCA1, CALM1, CCN1, CCND1, CDKN2B, CNN1, CREB1, CREM, CTF1, DDIT3, DUSP1, EGR1, ENO2, FOSB, GEM, GIPR, HK2, HSPA4, HSPA5, LDHA, MAF, MIF, NCAM1, NF1, PCK2, PCNA, PENK, PER1, PLAT, PMAIP1, POU2AF1, PPP2CA, PRKAR1A, PTGS2, S100A12, S100A6, SOD2, SRF, STAT3, TACR1
Column: 41598_2017_852_MOESM3_ESM.xls-16_cAMP_Ca2-Symbol
Caption: air (Fig. 5). The data for the 131 genesets is provided in Supplementary Table **S10**  Supplementary Tables S10

Genes (47): AKT1, ANGPT1, APAF1, BAX, BCL2, BCL2L1, BRCA1, CASP8, CCNE1, CDC25A, CDK2, CDK4, CDKN1A, CFLAR, COL18A1, E2F1, ERBB2, ETS2, FGFR2, HTATIP2, ITGA3, ITGAV, ITGB1, ITGB5, JUN, MCAM, MDM2, MET, MMP2, MMP9, MTSS1, NFKB1, NFKBIA, NME1, NME4, PDGFA, PIK3R1, PLAUR, S100A4, SERPINB5, SERPINE1, SNCG, TIMP1, TIMP3, TNFRSF1A, TNFRSF25, VEGFA
Column: 41598_2017_852_MOESM3_ESM.xls-17_Cancer-Symbol
Caption: air (Fig. 5). The data for the 131 genesets is provided in Supplementary Table **S10**  Supplementary Tables S10

Genes (48): ABCC1, ABCC3, ABCC5, ABCC6, AHR, AP1S1, ARNT, BAX, BCL2, BCL2L1, BLMH, BRCA1, BRCA2, CCND1, CCNE1, CDK2, CDK4, CDKN1A, CLPTM1L, CYP1A1, CYP1A2, CYP2B6, CYP2C8, CYP3A5, EGFR, EPHX1, ERBB2, ERBB3, ERBB4, FGF2, GSTP1, HIF1A, IGF1R, IGF2R, MET, MSH2, MVP, NFKB1, NFKB2, NFKBIB, NFKBIE, PPARA, RARA, RXRA, SOD1, TNFRSF11A, TOP2A, TPMT
Column: 41598_2017_852_MOESM3_ESM.xls-18_Cancer_Drug_Resistance_and_M-Symbol
Caption: air (Fig. 5). The data for the 131 genesets is provided in Supplementary Table **S10**  Supplementary Tables S10

Genes (54): ABCC1, AKT1, AKT2, BCL2, BIRC5, CDC25A, CDK2, CDK4, CDK7, CDK8, CDK9, CTSB, CTSS, EGFR, ERBB2, ERBB3, ERBB4, FLT1, GRB2, GSTP1, HDAC2, HDAC3, HDAC4, HDAC7, HDAC8, HIF1A, HRAS, HSP90AA1, HSP90B1, IGF1R, IRF5, KDR, KIT, MDM2, MDM4, MTOR, NFKB1, NRAS, PARP2, PARP4, PIK3C3, PLK2, PLK3, PRKCA, PRKCB, PRKCD, PRKCE, PTGS2, RHOA, TNKS, TOP2A, TXN, TXNRD1, VEGFD
Column: 41598_2017_852_MOESM3_ESM.xls-19_Cancer_Drug_Targets-Symbol
Caption: air (Fig. 5). The data for the 131 genesets is provided in Supplementary Table **S10**  Supplementary Tables S10

Genes (41): ABHD2, AK3, ASH1L, ATP5PF, BTG2, CD14, CFD, COL3A1, CREM, EGR1, FOSL1, GJA1, HSPA2, IFT20, IGFBP5, MCM6, NFIB, PDK4, PKN2, PLA2G4A, POSTN, PPP1R14C, PRKAB2, PSMD7, PUM2, RBM3, RND1, SERPINE1, SIK1, SPP1, TCF4, TGFB2, THRAP3, TIAM1, TIMP1, TUBB6, TXNIP, VEGFA, VIM, WIPI1, ZNF23
Column: 41598_2017_852_MOESM3_ESM.xls-20_Cardiotoxicity-Symbol
Caption: air (Fig. 5). The data for the 131 genesets is provided in Supplementary Table **S10**  Supplementary Tables S10

Genes (53): ABL1, BAX, BCCIP, BCL2, BIRC5, BRCA1, BRCA2, CCNB2, CCNC, CCND1, CCND2, CCNE1, CCNH, CCNT1, CDC20, CDK2, CDK4, CDK5RAP1, CDK6, CDK7, CDK8, CDKN1A, CDKN2B, CHEK1, CUL1, CUL2, CUL3, DDX11, E2F4, GTF2H1, GTSE1, HERC5, HUS1, KNTC1, KPNA2, MAD2L2, MCM4, MCM5, MKI67, MNAT1, MRE11, NBN, PCNA, RAD1, RAD17, RAD9A, RBBP8, RBL2, RPA3, SERTAD1, SUMO1, TFDP1, TFDP2
Column: 41598_2017_852_MOESM3_ESM.xls-21_Cell_Cycle-Symbol
Caption: air (Fig. 5). The data for the 131 genesets is provided in Supplementary Table **S10**  Supplementary Tables S10

Genes (47): ABL1, AKT1, APAF1, APP, ATG12, ATG16L1, ATG3, ATG5, BAX, BCL2, BCL2L1, BCL2L11, BIRC3, CASP1, CASP3, CASP6, CASP9, CFLAR, COMMD4, CTSB, CTSS, DENND4A, DFFA, FAS, FOXI1, GAA, GALNT5, GRB2, HTT, IGF1R, JPH3, MACO1, MAP1LC3A, MAPK8, MCL1, NFKB1, NOL3, PARP2, PIK3C3, RAB25, SQSTM1, SYCP2, TNFRSF10A, TNFRSF11B, TNFRSF1A, ULK1, XIAP
Column: 41598_2017_852_MOESM3_ESM.xls-22_Cell_Death-Symbol
Caption: air (Fig. 5). The data for the 131 genesets is provided in Supplementary Table **S10**  Supplementary Tables S10

Genes (19): AQP1, BMP4, COMP, CTSK, DPP4, ENO1, FOXG1, GAD1, GALC, GATA6, HES5, KRT10, KRT14, MAP3K12, MSLN, OTX2, PODXL, RUNX1, SFTPB
Column: 41598_2017_852_MOESM3_ESM.xls-23_Cell_Lineage_Identification-Symbol
Caption: air (Fig. 5). The data for the 131 genesets is provided in Supplementary Table **S10**  Supplementary Tables S10

Genes (37): ACTR3, AKT1, CDC42, CFL1, CRK, CTTN, DPP4, EGF, EGFR, ENAH, EZR, FGF2, IGF1R, ILK, ITGB1, LIMK1, MAPK1, MET, MMP2, MMP9, MSN, MYH10, MYL9, MYLK, PAK4, PFN1, PLAUR, PLCG1, PRKCA, RHOA, RHOC, ROCK1, SH3PXD2A, STAT3, SVIL, VEGFA, WIPF1
Column: 41598_2017_852_MOESM3_ESM.xls-24_Cell_Motility-Symbol
Caption: air (Fig. 5). The data for the 131 genesets is provided in Supplementary Table **S10**  Supplementary Tables S10

Genes (26): ALCAM, CD163, CD24, CD38, CD3D, CD3G, CD4, CD6, CD63, CD72, CD74, CD79B, CHST10, COL1A2, DPP4, FAS, IL1R2, ITGA3, KRT18, KRT8, MYH10, NCAM1, NT5E, S100A8, SELP, TNFRSF4
Column: 41598_2017_852_MOESM3_ESM.xls-25_Cell_Surface_Markers-Symbol
Caption: air (Fig. 5). The data for the 131 genesets is provided in Supplementary Table **S10**  Supplementary Tables S10

Genes (43): ABL1, AKT1, ALDH1A3, BMI1, CCND1, CCNE1, CD44, CDK2, CDK4, CDK6, CDKN1A, CDKN1C, CDKN2B, CHEK1, COL3A1, CREG1, E2F1, EGR1, ETS1, ETS2, FN1, GSK3B, HRAS, IGF1R, IGFBP5, IGFBP7, IRF3, IRF5, IRF7, MDM2, MORC3, NBN, NFKB1, PCNA, PRKCD, RBL2, SERPINB2, SERPINE1, SOD1, SOD2, SPARC, TP53BP1, VIM
Column: 41598_2017_852_MOESM3_ESM.xls-26_Cellular_Senescence-Symbol
Caption: air (Fig. 5). The data for the 131 genesets is provided in Supplementary Table **S10**  Supplementary Tables S10

Genes (27): BDNF, C5, CCL15, CCL17, CCL5, CCRL2, CMTM4, CX3CL1, CXCL13, CXCL3, CXCL6, CXCR6, CYFIP2, HIF1A, IL13, IL16, IL1A, LTB4R, MMP2, MMP7, MYD88, NFKB1, SDF2, TLR2, TLR4, TNFRSF1A, VHL
Column: 41598_2017_852_MOESM3_ESM.xls-27_Chemokines_and_Receptors-Symbol
Caption: air (Fig. 5). The data for the 131 genesets is provided in Supplementary Table **S10**  Supplementary Tables S10

Genes (17): BMP2, BMP4, FAM3B, GDF11, IL13, IL15, IL16, IL17C, IL19, IL1A, IL1B, PDGFA, TGFA, TGFB2, TNFRSF11B, TNFSF10, TNFSF4
Column: 41598_2017_852_MOESM3_ESM.xls-28_Common_Cytokines-Symbol
Caption: air (Fig. 5). The data for the 131 genesets is provided in Supplementary Table **S10**  Supplementary Tables S10

Genes (51): ACTR2, ACTR3, ARFIP2, ARHGAP6, ARHGDIB, ARHGEF11, ARPC2, ARPC3, ARPC4, ARPC5, CALM1, CASK, CCNB2, CDC42, CDC42EP2, CDC42EP3, CFL1, CLASP1, CLASP2, CLIP1, CRK, CTTN, CYFIP2, DSTN, EZR, FNBP1L, GSN, IQGAP1, LIMK1, LIMK2, MACF1, MAP4, MAPRE1, MAPRE2, MID1, MSN, MYLK, NCK1, NCK2, PAK4, PFN2, PHLDB2, PPP1R12B, PPP3CA, RACGAP1, RHOA, ROCK1, SSH1, SSH2, STMN1, TIAM1
Column: 41598_2017_852_MOESM3_ESM.xls-29_Cytoskeleton_Regulators-Symbol
Caption: air (Fig. 5). The data for the 131 genesets is provided in Supplementary Table **S10**  Supplementary Tables S10

Genes (23): B2M, CCL5, CD4, CD44, CD74, CDC42, CDKN1A, ERBB2, FAS, HLA-DMA, IFIT3, IFNGR1, IL16, LRP1, LYN, MDK, MIF, NFKB1, NFKB2, TAP2, TAPBP, TLR2, TRAP1
Column: 41598_2017_852_MOESM3_ESM.xls-30_Dendritic_and_Antigen_Presen-Symbol
Caption: air (Fig. 5). The data for the 131 genesets is provided in Supplementary Table **S10**  Supplementary Tables S10

Genes (39): ACE, ACLY, AKT2, CCL5, CEACAM1, DUSP4, FBP1, FOXC2, G6PD, GSK3B, HMOX1, IDE, IGFBP5, IKBKB, IL4R, INSR, IRS1, IRS2, MAPK8, ME1, NFKB1, NRF1, NSF, PIK3C2B, PIK3CD, PIK3R1, PPARA, PPARGC1B, PRKAA1, PRKAG2, PYGL, RAB4A, SNAP23, STX4, TNFRSF1A, TRIB3, VAMP3, VAPA, VEGFA
Column: 41598_2017_852_MOESM3_ESM.xls-31_Diabetes-Symbol
Caption: air (Fig. 5). The data for the 131 genesets is provided in Supplementary Table **S10**  Supplementary Tables S10

Genes (46): ABL1, ANKRD17, APEX1, ATRX, BRCA1, BTG2, CCNH, CDK7, CHEK1, CIB1, CRY1, DDIT3, DMC1, ERCC1, FANCG, GADD45G, GTF2H1, GTF2H2, GTSE1, HUS1, LIG1, MAPK12, MBD4, MLH1, MNAT1, MPG, MRE11, MSH2, MSH3, NBN, NTHL1, PCNA, PNKP, PRKDC, RAD1, RAD17, RAD18, RAD50, RAD9A, RBBP8, SEMA4A, SESN1, SUMO1, TP73, TREX1, XRCC6
Column: 41598_2017_852_MOESM3_ESM.xls-32_DNA_Damage_Signaling_Pathway-Symbol
Caption: air (Fig. 5). The data for the 131 genesets is provided in Supplementary Table **S10**  Supplementary Tables S10

Genes (40): APEX1, BRCA1, BRCA2, BRIP1, CCNH, CDK7, DDB2, DMC1, ERCC1, LIG1, LIG4, MGMT, MLH1, MPG, MRE11, MSH2, MSH3, MSH5, NEIL1, NEIL2, NTHL1, PARP2, PNKP, POLB, POLD3, PRKDC, RAD18, RAD23A, RAD23B, RAD50, RAD51C, RPA3, SLK, SMUG1, TDG, TOP3B, TREX1, XRCC4, XRCC5, XRCC6
Column: 41598_2017_852_MOESM3_ESM.xls-33_DNA_Repair-Symbol
Caption: air (Fig. 5). The data for the 131 genesets is provided in Supplementary Table **S10**  Supplementary Tables S10

Genes (96): ABCC1, ADH1C, ADH4, ADH5, ADH6, AHR, ALDH1A1, ALOX15, ALOX5, APOE, ARNT, BAX, BCL2L1, BLVRB, CASP1, CASP10, CASP8, CAT, CCNC, CCND1, CDKN1A, CES2, CRYAB, CYP1A1, CYP2B6, CYP2C8, CYP2F1, CYP2J2, CYP3A5, DDIT3, DNAJA1, E2F1, EGR1, EPHX1, EPHX2, ERCC1, FAAH, FBP1, FMO1, FMO5, GAD1, GDF15, GET3, GGT1, GPI, GPX1, GPX2, GPX3, GPX4, GSR, GSTA3, GSTA4, GSTM2, GSTM3, GSTP1, HK2, HMOX1, HSD17B1, HSD17B2, HSP90AB1, HSPA2, HSPA4, HSPA5, HSPA6, HSPA8, HSPD1, HSPE1, IGFBP6, IL1A, IL1B, LPO, MARCKS, MDM2, MGST1, MGST2, MGST3, MIF, MT2A, NAT1, NFKB1, NFKBIA, NQO1, PCNA, PON2, PON3, PRDX1, PTGS1, RAD23A, RAD50, SERPINE1, SOD1, SOD2, SRD5A1, SRD5A2, TNFRSF1A, TNFSF10
Column: 41598_2017_852_MOESM3_ESM.xls-34_Drug_Metabolism-Symbol
Caption: air (Fig. 5). The data for the 131 genesets is provided in Supplementary Table **S10**  Supplementary Tables S10

Genes (48): ADH1C, ADH4, ADH5, ADH6, ADH7, ALDH1A1, ALDH1A2, ALDH1A3, ALDH1B1, ALDH2, ALDH3A1, ALDH3B1, ALDH5A1, ALDH7A1, ALDH9A1, CEL, CYP1A1, CYP1A2, CYP1B1, CYP26C1, CYP27A1, CYP27B1, CYP2A13, CYP2A6, CYP2B6, CYP2C8, CYP2F1, CYP2W1, CYP3A5, CYP4A11, CYP4B1, CYP4F11, CYP4F12, CYP4F2, CYP4F3, CYP4F8, ESD, FMO1, FMO2, FMO3, FMO5, HSD17B10, MAOB, PTGS1, PTGS2, UCHL1, UCHL3, XDH
Column: 41598_2017_852_MOESM3_ESM.xls-35_Drug_Metabolism_Phase_I_Enzy-Symbol
Caption: air (Fig. 5). The data for the 131 genesets is provided in Supplementary Table **S10**  Supplementary Tables S10

Genes (39): ACSL1, ACSL3, CES2, DDOST, EPHX1, EPHX2, GAMT, GNMT, GSTA1, GSTA3, GSTA4, GSTA5, GSTM2, GSTM3, GSTO1, GSTP1, HNMT, KYAT1, MGST1, MGST2, MGST3, NAT1, NQO1, NQO2, PNMT, SAT1, SULT1A1, SULT1A2, SULT1B1, SULT2B1, SULT6B1, TPMT, TST, UGT1A6, UGT1A7, UGT2A1, UGT2B7, UGT8, XDH
Column: 41598_2017_852_MOESM3_ESM.xls-36_Drug_Metabolism_Phase_II_Enz-Symbol
Caption: air (Fig. 5). The data for the 131 genesets is provided in Supplementary Table **S10**  Supplementary Tables S10

Genes (50): ABCA1, ABCA12, ABCA13, ABCA2, ABCA3, ABCA4, ABCB11, ABCB5, ABCC1, ABCC10, ABCC11, ABCC3, ABCC4, ABCC5, ABCC6, ABCD3, ABCD4, AQP1, AQP7, ATP7B, MVP, SLC10A1, SLC15A1, SLC16A1, SLC16A2, SLC16A3, SLC19A2, SLC22A2, SLC22A3, SLC25A13, SLC28A3, SLC29A1, SLC29A2, SLC2A1, SLC31A1, SLC38A2, SLC38A5, SLC3A2, SLC7A11, SLC7A5, SLC7A6, SLC7A8, SLCO1A2, SLCO1B3, SLCO2A1, SLCO3A1, TAP1, TAP2, VDAC1, VDAC2
Column: 41598_2017_852_MOESM3_ESM.xls-37_Drug_transporters-Symbol
Caption: air (Fig. 5). The data for the 131 genesets is provided in Supplementary Table **S10**  Supplementary Tables S10

Genes (53): ACTR2, AKT1, AKT2, AKT3, BCL2, BRAF, CASP3, CASP9, CBL, CCND1, CHUK, CREB1, CSNK2A1, DUSP1, DUSP6, EGF, EGFR, EGR1, EIF4E, EPS8, FN1, GAB1, GRB2, GSK3B, HBEGF, HRAS, IKBKB, JAK1, JUN, MAP2K4, MAP3K2, MAPK1, MAPK10, MAPK3, MAPK8, MKNK1, MMP7, NCK2, NFKB1, NRAS, PDGFA, PDPK1, PIK3R1, PLAT, PLCG1, PPP2CA, PRKCA, RHOA, RPS6KA5, SFN, SHC1, STAT1, STAT3
Column: 41598_2017_852_MOESM3_ESM.xls-38_EGF_PDGF_Signaling-Symbol
Caption: air (Fig. 5). The data for the 131 genesets is provided in Supplementary Table **S10**  Supplementary Tables S10

Genes (16): CDH5, CRABP2, CRIPTO, FLT1, FN1, GATA6, HCK, IL6ST, KIT, LAMA1, LAMB1, LAMC1, LIFR, NR6A1, RUNX2, TFCP2L1
Column: 41598_2017_852_MOESM3_ESM.xls-39_Embryonic_Stem_Cells-Symbol
Caption: air (Fig. 5). The data for the 131 genesets is provided in Supplementary Table **S10**  Supplementary Tables S10

Genes (38): ACE, ADAM17, ALOX5, ANGPT1, BAX, BCL2, BCL2L1, CASP1, CASP3, CASP6, CCL5, CDH5, CFLAR, COL18A1, CRADD, CX3CL1, EDN1, FAS, FLT1, FN1, IL1B, ITGAV, ITGB1, KDR, KIT, MMP2, MMP9, PGF, PLAT, SERPINE1, SOD1, SPHK1, TFPI, TIMP1, TNFAIP3, TNFRSF10C, TNFSF10, VEGFA
Column: 41598_2017_852_MOESM3_ESM.xls-40_Endothelial_Cell_Biology-Symbol
Caption: air (Fig. 5). The data for the 131 genesets is provided in Supplementary Table **S10**  Supplementary Tables S10

Genes (40): ASH1L, DNMT1, DNMT3A, DOT1L, DZIP3, ESCO1, HAT1, HDAC2, HDAC3, HDAC4, HDAC5, HDAC7, HDAC8, HDAC9, KAT2B, KAT5, NCOA1, NSD1, NSD2, PRMT1, PRMT3, PRMT5, PRMT6, PRMT8, RPS6KA3, RPS6KA5, SETD1A, SETD1B, SETD2, SETD3, SETD4, SETD5, SETD6, SETDB1, SETDB2, SMYD3, UBE2A, USP16, USP21, USP22
Column: 41598_2017_852_MOESM3_ESM.xls-41_Epigenetic_Chromatin_Modific-Symbol
Caption: air (Fig. 5). The data for the 131 genesets is provided in Supplementary Table **S10**  Supplementary Tables S10

Genes (48): ARID1A, ASXL1, BAZ1A, BAZ2A, BAZ2B, BMI1, BPTF, BRD1, BRD2, BRD3, BRD8, BRPF3, CBX3, CBX4, CBX5, CBX7, CDYL2, CHD3, CHD4, CHD6, CHD7, CHD8, CTBP1, CTBP2, EED, EZH2, ING2, ING4, ING5, INO80, MBD4, MECP2, NSD1, PBRM1, PCGF1, PCGF2, PCGF3, PCGF6, PHC1, PHF13, PHF2, PHF21A, PHF5A, PHF6, SMARCA2, SPEN, TRIM27, ZMYND8
Column: 41598_2017_852_MOESM3_ESM.xls-42_Epigenetic_Chromatin_Remodel-Symbol
Caption: air (Fig. 5). The data for the 131 genesets is provided in Supplementary Table **S10**  Supplementary Tables S10

Genes (45): AKT1, CAV2, CDH1, CDH2, COL1A2, COL3A1, CTNNB1, DSC2, DSP, EGFR, ERBB3, F11R, FGFBP1, FN1, FOXC2, FZD7, GSK3B, IL1RN, ILK, ITGAV, ITGB1, JAG1, KRT14, MITF, MMP2, MMP3, MMP9, MSN, NOTCH1, PTP4A1, RGS2, SERPINE1, SPARC, SPP1, STAT3, STEAP1, TCF4, TGFB2, TIMP1, TMEM132A, TSPAN13, VIM, VPS13A, WNT5B, ZEB1
Column: 41598_2017_852_MOESM3_ESM.xls-43_Epithelial_to_Mesenchymal_Tr-Symbol
Caption: air (Fig. 5). The data for the 131 genesets is provided in Supplementary Table **S10**  Supplementary Tables S10

Genes (43): BCL2, C3, CCND1, CCNE1, CD44, CDH1, CDKN1A, CLDN7, CLU, COL6A1, CTNNB1, CTSB, DLC1, EGFR, ERBB2, FAS, FOSL1, GATA3, GNAS, GSN, HMGB1, ID2, IGFBP2, IL6ST, ITGA6, JUN, KIT, KRT18, MKI67, NGFR, NME1, PAPPA, PTGS2, RPL27, SCGB2A1, SERPINB5, SERPINE1, SLC7A5, SPRR1B, STC2, TGFA, TOP2A, VEGFA
Column: 41598_2017_852_MOESM3_ESM.xls-44_Estrogen_Receptor_Signaling-Symbol
Caption: air (Fig. 5). The data for the 131 genesets is provided in Supplementary Table **S10**  Supplementary Tables S10

Genes (42): ADAMTS1, ADAMTS13, CCN2, CD44, CDH1, CNTN1, COL12A1, COL5A1, COL6A1, COL7A1, COL8A1, CTNNA1, CTNNB1, CTNND1, ECM1, FN1, ITGA3, ITGA6, ITGAV, ITGB1, ITGB5, LAMA1, LAMA2, LAMA3, LAMB1, LAMB3, LAMC1, MMP10, MMP2, MMP3, MMP7, MMP9, NCAM1, SELP, SPARC, SPG7, SPP1, TGFBI, THBS3, TIMP1, TIMP3, TNC
Column: 41598_2017_852_MOESM3_ESM.xls-45_Extracellular_Matrix_and_Adh-Symbol
Caption: air (Fig. 5). The data for the 131 genesets is provided in Supplementary Table **S10**  Supplementary Tables S10

Genes (37): ACAA1, ACAD10, ACADM, ACAT1, ACAT2, ACOT7, ACOX1, ACSBG1, ACSL1, ACSL3, ALDH2, BDH1, BDH2, CPT1A, CPT1B, CPT2, DECR1, ECHS1, FABP5, FABP6, GK, GPD2, HADHA, HMGCL, HMGCS1, MCEE, MMUT, PECR, PPA1, PRKAA1, PRKAB1, PRKAB2, PRKACB, PRKAG1, PRKAG2, SLC27A1, SLC27A4
Column: 41598_2017_852_MOESM3_ESM.xls-46_Fatty_Acid_Metabolism-Symbol
Caption: air (Fig. 5). The data for the 131 genesets is provided in Supplementary Table **S10**  Supplementary Tables S10

Genes (30): ACTA2, AKT1, CCN2, COL1A2, COL3A1, EDN1, EGF, IL13, IL13RA2, IL1A, IL1B, ILK, ITGA3, ITGAV, ITGB1, ITGB5, ITGB8, LOX, MMP2, MMP3, MMP9, PDGFA, PLAT, SERPINE1, SERPINH1, TGFB2, TIMP1, TIMP3, TIMP4, VEGFA
Column: 41598_2017_852_MOESM3_ESM.xls-47_Fibrosis-Symbol
Caption: air (Fig. 5). The data for the 131 genesets is provided in Supplementary Table **S10**  Supplementary Tables S10

Genes (37): ADCY5, ADRB1, ADRB2, AGTRAP, AKT1, ARRB1, ARRB2, BCL2, BCL2L1, CALCRL, CCN2, CCND1, CCNE1, CDKN1A, CFLAR, DRD1, DUSP14, EDN1, EGR1, ELK4, FGF2, GNAS, GRM1, GRM5, GRM7, IL1B, IL1R1, IL1R2, JUN, MMP9, PDPK1, PRKCA, PTGS2, RGS2, SERPINE1, VEGFA, YWHAZ
Column: 41598_2017_852_MOESM3_ESM.xls-48_G-Protein-Coupled_Receptor_S-Symbol
Caption: air (Fig. 5). The data for the 131 genesets is provided in Supplementary Table **S10**  Supplementary Tables S10

Genes (76): ADORA2B, ADRA1B, ADRB1, ADRB2, AVPR1A, CALCRL, CCRL2, CELSR1, CELSR2, CHRM3, CXCR6, DRD1, F2R, F2RL2, FZD1, FZD2, FZD4, FZD5, FZD6, FZD7, GABBR1, GIPR, GPBAR1, GPR119, GPR135, GPR143, GPR146, GPR152, GPR153, GPR156, GPR157, GPR160, GPR161, GPR162, GPR176, GPR21, GPR37, GPR37L1, GPR68, GPR85, GPR87, GPRC5B, GPRC5C, GRM1, GRM5, GRM7, HRH1, HTR1F, HTR3A, LGR4, LGR5, LPAR1, LPAR3, LTB4R, MRGPRX1, MRGPRX3, NMUR2, OPN3, OPRL1, OXTR, P2RY2, P2RY6, PTAFR, PTGER2, PTGER4, PTGFR, PTH2R, S1PR5, SIGMAR1, SMO, SORCS2, TACR1, TM2D1, VIPR1, VIPR2, XPR1
Column: 41598_2017_852_MOESM3_ESM.xls-49_G_Protein_Coupled_Receptors-Symbol
Caption: air (Fig. 5). The data for the 131 genesets is provided in Supplementary Table **S10**  Supplementary Tables S10

Paper: PMC5429854 (part 1 of 3)
